Paper: PMC5737845
Gene lists read by software from the paper's tables and supplementary files (Rummagene). Names were converted to human gene symbols, whatever the organism studied; row order is not kept.

Column: dsx022_suppl_table-s5.xlsx-LGM-GeneSymbol
Caption: locus (measured in fragment per kilobase of transcript per million fragments sequenced, or FPKM) (**Supplementary Table S5**)  Click here for additional data file
Genes (1166): MED17, LRRC9, RCHY1, SLC36A3, PCSK9, DMGDH, ITCH, NAP1L1, GDI2, ZPBP, PUM2, SNRK, PRPF39, PCMTD1, SLC8A3, SMC4, MTHFSD, ACSF3, EGF, KAT8, FERMT2, SEL1L2, EIF4ENIF1, MSH3, BIRC2, FLT1, CLEC16A, PFKFB1, TTC23, PPP2R3A, ATG4C, RBM25, HMBOX1, MYPN, MIB1, SP110, TBC1D5, INVS, SGSM3, TEX15, CFAP210, PDE4A, DDX50, CLOCK, MICU1, TOP6BL, METAP2, FCHSD2, PHC3, DNAH10, PARG, RC3H1, LNX2, GATAD2A, TTC3, SNX9, TANK, DDI2, DENND1B, BIRC6, TBC1D32, KDM3B, MAN1A2, C10orf67, TBC1D22A, ZEB1, UBN2, SPATA6, ANKS1A, PRKCQ, CEP55, ADCY10, KAT6B, C1orf21, GTF2I, ARHGAP10, KIFAP3, RRP15, WDR26, PALM2AKAP2, SRP72, PPA2, BARD1, GFRA3, DYNC1LI1, FOXK2, BMAL1, OSBPL9, PPP4R4, SMARCA2, GPBP1, HNRNPU, GKAP1, PLPP1, DDHD1, ZC3H14, TUT4, ESR1, PPFIBP1, FBXL4, FCHO2, CATSPER2, SNX13, AP2A1, DDX52, MCCC1, PCMT1, MICU2, SLC38A1, GPATCH11, RASA1, ZBTB10, NUCKS1, INPP5F, NUP155, SS18, SH3PXD2A, PKN2, EDC3, REPS2, CARS1, CDC14A, ZMYND8, SDAD1, GLT8D2, NF1, SH3GLB1, TUT7, SIK3, AMOT, ARMC2, ANKRD42, AGO3, TPM1, CAPSL, RMDN1, CSGALNACT1, WDFY3, TPR, DIS3L2, NFAT5, HSPA4, CEP295, MCMDC2, TMOD1, ANKRD12, PPIG, RAD54B, EIF4E2, ADPRM, ISM1, SQLE, STX5, QSER1, UBE3A, INTS10, HIPK3, FKBP8, MEMO1, UXS1, NIPSNAP3B, ZFHX3, VANGL1, TNFRSF19, TOP1, DEK, BRD10, MND1, FMNL2, JMY, TET3, SHROOM2, SPATA17, SLC30A7, PHACTR4, SRCAP, GANC, FOXN2, LEF1, KANSL1, VTA1, LTN1, IRAK3, MLLT3, ANK3, ASH1L, SLC45A4, BLTP3A, DHX8, QKI, PRKDC, PRELID2, VAMP4, USP24, APTX, TBC1D14, FUBP1, SMARCB1, CNOT6L, BRAF, SWT1, GOLGA4, ANXA7, UBE2G1, SNX14, SUCLA2, CALCOCO2, SERINC2, CENPE, TOX3, TRA2A, ZBTB49, GFPT1, CNOT11, KIAA0232, ATP11C, GOLGB1, ANGEL2, VEZT, MYO5A, CHMP4B, XRN1, TRAF5, SYDE2, IPO8, NCOA5, CPEB4, FAN1, GSR, CACNA2D1, ALDH9A1, ZMYM5, SCAF11, NAP1L4, NSRP1, RB1, TESK2, LAPTM4B, CHD7, PRDM5, PAK2, GGNBP2, STK38, ABCA4, SYNE2, PATL1, RNF32, RIMS1, NEMF, PECR, UIMC1, BAZ1A, LRP2BP, DNAJC16, NRP1, GPCPD1, PDILT, SMC6, FTSJ1, ATP6V1H, FAH, HDAC2, GORASP2, ATRIP, ENPP2, AVL9, LRGUK, KIF1B, MBTD1, ART3, SPPL3, ABLIM1, FBXO21, RNF111, RUFY1, SCYL3, NEK1, CNOT8, CCDC81, ADAM12, AFG2A, IDH1, DNAH8, AGL, AGGF1, ANKDD1B, EFHB, PREX2, ATRX, SYNRG, AP1AR, PPHLN1, SYNJ1, ATR, CALD1, TCF4, ADGRE1, C12orf56, BAZ2B, WDR7, ATRNL1, WDR48, ADAD1, YME1L1, WWP1, STAMBP, WDR35, CAST, MKLN1, PPP1R21, RELN, ERMP1, G2E3, SEC24B, BMPR1B, ARHGEF10, MICU3, RPAP2, UTP18, ASXL1, NPHP1, NEXN, STT3B, FANCD2, RPRD2, FANCI, SULT1C3, NRDC, PHLPP1, GALNT1, TUBA1A, VAV3, SH3RF1, KAT7, TRPC1, NCAPG, TFRC, VCAN, NFYC, STARD7, SNAP23, COPRS, DOP1A, UPF2, ROCK2, LCP1, SYCP1, FAM228A, CKAP2L, CSDE1, AFF2, SPIDR, BUD23, SPECC1L, KLHL3, TMEM65, OPHN1, ADAM32, IQCB1, EDRF1, DPYS, CORIN, THOC7, NCOR1, ZAP70, TLK1, ZFY, SETD3, MTFR1, HNRNPM, YAP1, TAF4B, NUP98, SPRED1, FYB1, SHTN1, BHMT, CDK8, MT3, FBXO11, USP10, PREPL, FDFT1, RYR1, RIBC1, KCNU1, JAM2, ACSS3, AKAP9, FERRY3, CAPS2, ENOX1, MVP, VPS13A, ESCO1, DCP2, RNF13, GAPVD1, CACNB2, FAM117B, SAR1B, EXOG, DCDC2C, PTPN9, WNK1, TNKS, RAB3GAP1, KIAA1217, PHYHIPL, SHPRH, RYR2, EXOC2, TULP3, JMJD1C, TAOK1, NDUFAF7, SETD7, EFNB2, C19orf47, KATNBL1, MTERF3, TNPO1, RBBP4, NOC3L, PPP6R3, WNK3, KIAA0753, RPS6KC1, EPS15L1, MINDY3, SCP2, HACE1, STT3A, AATF, RHOT1, REV1, NSUN7, STAG2, FAM135A, NKTR, SLC5A1, GNL3, AP1S2, CTSS, BAZ1B, CAPN7, ARGLU1, MACROH2A1, PIK3C3, RANBP17, SSH2, KMT2E, SNAPC3, PUM1, ELP1, CDKL5, STRBP, FBXW5, CAT, L3MBTL3, PSMC6, NPAT, SMYD2, MYO5C, MRPS31, WDR3, CARF, ALG14, PALMD, SLC41A1, PPP2R1B, SENP2, GRK4, PLAA, UBR7, CAPRIN1, SAE1, PLCL2, CCAR1, ZNF713, RERE, KIF20B, OSBPL3, HARS2, ACVR1, CUL5, EZH1, ADAMTS6, SHOC2, TNS3, PPP2R5C, ANO4, CTNNAL1, PTBP1, GALK2, AEBP2, CRY1, RMND5A, POLN, POPDC3, TRMT1L, RIMS2, DGKH, FAF2, DDX4, COL28A1, RTF1, CDK13, DNM2, ATE1, EMSY, PTBP3, CCT3, OSBPL1A, NR2C1, DENND4C, ST7L, DRC9, PLEKHA7, COPA, CCDC66, EMC2, NDUFV2, ACOX1, MMS19, EZH2, EDEM3, DCDC2, TMEM161B, CREB1, ARHGEF6, LMNTD1, ACACB, RNF138, PRP4K, GLYR1, KIF27, PLCL1, KMT2A, PYGM, ZSWIM6, ASB1, CFAP300, TSGA10, CUL1, ZNF451, ORC4, TOMM34, AKT3, SEC24A, ANGPT1, CHD2, INTU, APBB2, ANKRD17, AFDN, CENPK, SARNP, CNOT4, KIF21A, HORMAD2, PBX3, DZIP3, BCLAF3, NELFCD, SPICE1, ADAT1, LCA5, RPS6KA6, CPED1, ZC3H6, LRRIQ3, LIN52, TTC13, GPALPP1, CALU, PDLIM5, KCTD1, GLG1, EIF4E, MTMR1, RBL1, AXDND1, CREBBP, SGO1, AIDA, CSPP1, PPIL6, ARIH2, IFT46, ATP9A, HIBADH, GLMN, RTN3, ADGB, CCDC122, QRICH1, PTPN11, STRN, KANSL1L, ENOPH1, EIF3A, OBI1, ATF7IP2, TIAM2, TBC1D19, KIF18A, BBS2, ZNF268, NAA35, ITSN2, ASXL2, RAP1A, CLNS1A, GULP1, GRIP1, CCDC39, KLHL24, SMAD4, SAV1, CIBAR1, DDX21, STXBP3, PDCD4, SRBD1, BBS7, ARHGAP26, ZNF583, CEP63, ZNF292, NADK2, BICRAL, ERCC3, ZNF207, MAGI3, RIC8B, TP53BP2, STAG3, SEMA5A, PPIA, CLPX, HUNK, SEC31A, USP4, ELL2, SLC9C2, LNX1, SCFD1, KTN1, PSMD14, WDR47, SNX27, RCBTB1, ANP32B, ANKEF1, SUMF1, PINK1, CBFA2T2, CHD1, CCDC149, CTR9, NSD3, FBXO43, IFT57, NEK10, PLCB4, LIFR, MTMR3, CNTLN, BDP1, TOP2B, PSME4, MAP7D3, DISC1, ERBIN, FAM184A, GREB1L, EML4, ANKRD44, UTY, RDX, MOXD1, SFMBT1, CCDC62, TLK2, HUWE1, ZNF568, ZNF609, WDR88, UBLCP1, RIF1, TRPM2, HPS5, PWWP3B, MTHFD2L, SRPK1, TASOR, REDIC1, IQGAP2, STX12, FAT3, RAPH1, MBD2, RAD23B, RSF1, ZCWPW1, MELK, CTNNA1, TRPM7, ARPP21, AMPH, DRG1, ARCN1, EEA1, NPRL3, LAMB1, ERC1, CENPF, RILPL1, NCOA4, CEP135, RAPGEF1, TRIM37, PXK, FN1, ZNHIT6, NAA15, LPAR3, CASD1, TTBK2, RBM39, TAPT1, ARID4B, SNX30, B3GALNT2, RELCH, ACVR2A, CDH2, RPRD1B, WASF3, CCDC170, TPM3, NUCB1, LRRC36, PRKAR1A, VIRMA, ST7, TDRKH, CBL, TAF1A, UBR2, USF3, THOC2, WAPL, RUFY2, KIF24, PAFAH1B1, CFAP70, CDKAL1, EP400, ABCC5, STAM2, RING1, PSPC1, NARS2, DDX17, LARP4B, LNPEP, RARRES1, RAB23, ATAD2, INPP4A, HYCC1, C9orf85, HORMAD1, RHEB, CCNYL1, ZKSCAN1, RBM33, FUT8, HOMER1, EP300, ASAP2, IDE, EHBP1, GRAMD1C, C1orf50, EPB41, PSEN1, ATP6V0A2, BMP2K, ATG10, WDR75, PHF20L1, ZNFX1, FBXO4, KIF5B, NDFIP2, SPTLC1, LRCH1, THUMPD2, PCSK5, PARP16, PLD3, MCMBP, DNAJC14, RBM6, ATF7IP, NKAP, CWF19L2, ANAPC15, PPP1R13B, MATR3, ARHGAP12, TRMT11, CBX1, MYEF2, LMLN, EPS15, ZBTB11, TEX10, ROCK1, DNAJB6, GAB1, CYP7A1, ME1, RYK, VMP1, FTCD, LRRIQ1, PCNX1, SLCO5A1, EIF2AK3, TMEM116, EPB41L4A, LRCH3, PTPN13, FAM169A, MYOT, HMGCLL1, GPHN, RFX4, ACAT1, MDFIC, ETFA, VPS36, SLC9A6, FHOD3, ILRUN, PCGF3, ZNF106, SAFB, SVIL, ZRANB1, SNRNP40, PHTF1, TM9SF3, SRFBP1, CCDC30, EIF4E3, CDK12, AZI2, ATF6, BOLL, A2ML1, CCDC158, AKAP17A, SLC25A3, NDUFS1, ZNF827, SPPL2A, ANKRD28, WRN, BBS4, TRAFD1, BRD4, MAP2K4, BICC1, SETX, PDE4DIP, CELSR3, FAM114A2, SESN1, MDM2, USP12, PHKB, CLIP1, DMD, PDZD2, ABL2, LDLRAD3, FREM2, VPS26A, ABLIM2, SIMC1, HLTF, NCBP3, RASAL2, RGS22, GALNT11, ABCB5, SMAD5, TUFT1, XPO4, CEP162, ANTXR2, INO80, ZC3H12C, ABL1, SF3B1, NUFIP1, SMC3, PAK1, EFCAB6, PDCL2, WHAMM, CDC42BPB, DNAI2, HEATR5A, MTM1, APP, GRB14, LSM14A, DHX15, ALCAM, TRIM72, FRA10AC1, ATP2B1, ZNF318, RALGPS1, G3BP2, FLVCR1, DIAPH2, THNSL2, DDX46, PDHX, UBAC2, ARHGAP21, PIWIL2, MGA, LDLR, SLC41A2, NAA16, USP33, OXNAD1, RABEP1, TMEM120B, ZMYM4, SRC, PARN, ARAP2, HELZ, DUSP10, HSPA4L, TAX1BP1, SENP7, USP7, LIX1L, TEX14, SCUBE3, LRRFIP2, CYLD, XPO6, MAP6, PCYT1A, CCDC50, SAP130, DCUN1D4, NCKAP1, MPHOSPH9, PTGES3, SLC25A46, SCARB1, CTSL, SEC62, CNOT1, HNRNPH3, HMMR, ARID4A, RNF121, NUFIP2, ATM, ENAH, LRP6, PLXNC1, ARK2N, FAM124A, ATP9B, XPA, CYRIA, TMEM39A, BMPR2, HECW2, PRKD3, ERGIC1, DHRS1, ANKFY1, CEP83, MED13, TSNAXIP1, KDM7A, PARL, FKBP5, LPGAT1, ZFPM2, SLC38A9, SMAP1, CAB39L, RNF10, U2SURP, PAPOLA, ADAMTS9, CNKSR2, SNAPC1, AGBL1, LATS1, NOL10, VAV2, IFT80, ACTN2, VPS45, NARS1, LTO1, PROSER1, LPXN, TMEM43, APBA2, FAM177A1, STK31, FGF12, FYTTD1, FNDC3A, DLG1, ALB, FAF1, TRDN, NUDT9, SLBP, TOGARAM1, CEP164, SYNE1, BICDL1, DENND5A, MRPS5, TGFBRAP1, LDHC, CLK4, DCT, PAFAH1B2, ARFGAP3, NSD1, NECTIN3, MAP3K3, COIL, TTC4, GAB2, TRPC4AP, WWC3, BAG1, PPARA, PRPF40A, HOOK1, ALMS1, SCML2, USP8, BTC, NR1H3, RBMS3, TCERG1, NCOA7, UVRAG, KCNN2, CLGN, TEX9, MTDH, ADAM23, NSD2, FAM13B, SGPL1, SLC9B1, ICA1L, IFT54, HSF2BP, OSGIN2, ZC3H13, CFAP43, ERI3, ARIH1, THAP9, SETD2, CHN2, KCTD9, IQUB, RAB10, LYRM7, TRAPPC9, IST1, SMARCA5, MCUR1, DCUN1D1, ECPAS, DDB1, IRAG1, DDX39A, POLI, PSIP1, PAN3, MTOR, MLLT10, GK5, MYO18B, CFH, INTS4, TNNT2, DTL, BAIAP2, NEB, SWAP70, LMNB1, HK1, CDK5RAP1, SCAF4, RPS6KA3, IFT74, COP1, ADAM17, WDR33, EFR3A, KIF3A, NFYB, USP25, PRKAA2, R3HCC1L, PARP1, DHX36, GPATCH2, CCDC73, C5, MACF1, DLG5, TMEM232, CCNY, NTNG1, ZCCHC2, STAR, MSRA, NAA50, RETREG3, PAIP2, TBCD, CEP70, TAB3, MORC3, SLC38A10, ANKHD1, KDM5B, MPHOSPH10, BTBD7, INO80D, HSD17B4, GOLGA5, CNOT2, TMTC3, ANKRD13C, KRIT1, METTL9

Column: dsx022_suppl_table-s1.xlsx-Sheet2-gene_symbol
Caption: reads in each sample. We identified 5,934 unique circRNAs in all assessed biological tissues (**Supplementary Table S1**)  Click here for additional data file
Genes (1182): SLC36A3, NARS2, PHTF1, INO80D, GDI2, MACROH2A1, GALK2, MAP6, PAIP2, DHX36, TOP2B, KIF21A, SETD3, ANKRD13C, NRP1, STAR, FUT8, BRD10, HSPA4, IFT54, IDE, ZC3H6, PAFAH1B2, DNAH10, SNAPC1, CASD1, NIPSNAP3B, FLT1, STAG3, UVRAG, ACOX1, ENOX1, NFAT5, SNX14, ZCCHC2, MTDH, FERRY3, VAV2, DOP1A, ORC4, GREB1L, VANGL1, ZC3H12C, BRAF, TRAPPC9, C12orf56, ATR, DDX21, PUM1, MINDY3, ARFGAP3, CDK12, MVP, VMP1, MRPS31, RASAL2, RC3H1, ADPRM, KLHL3, PTBP1, RAD54B, ENPP2, MTFR1, CNOT2, WDR47, LRP6, CARF, NADK2, ANKFY1, TEX15, ADAM23, ZPBP, ADGRE1, TTC13, RBBP4, ZNF827, KMT2A, GKAP1, MRPS5, SIK3, SVIL, AFG2A, CDKL5, LRRIQ1, NCOR1, RMND5A, ZC3H13, TMEM232, SLC9A6, NCBP3, STRN, ACTN2, NUDT9, RNF138, SUCLA2, UBE3A, PROSER1, ADAMTS9, XPO4, BTBD7, RUFY1, HECW2, NPHP1, HORMAD1, NDUFAF7, AGBL1, GLMN, CREB1, TESK2, ABL2, EPB41, THOC7, SRC, MTM1, NSD2, DDX50, CENPK, SGO1, ABLIM1, ZBTB11, DRC9, COIL, CLNS1A, RNF13, PLCB4, CDK5RAP1, PDLIM5, PARG, AKAP17A, MRTFA, GPCPD1, FAM124A, CDC42BPB, MAN1A2, SLC9B1, SMARCA2, NUP155, HUWE1, IFT80, UBR7, NUCKS1, CBFA2T2, DMD, CEP55, ACACB, ZNFX1, CEP295, EIF3A, TUBA1A, COL28A1, PDILT, GK5, POPDC3, TAPT1, PPP1R21, BLTP3A, RIC8B, KDM7A, SLC8A3, ANKRD44, DNAH8, PPARA, ABCB5, ZNF106, AVL9, EML4, HSD17B4, JAM2, EIF4E2, MED17, NEK1, RYR2, LNX2, MACF1, RPS6KA3, PHACTR4, PHYHIPL, GRK4, RSF1, KAT6B, ASXL2, PAN3, KCTD9, CNOT4, RNF10, ART3, XPO6, ANXA7, IQGAP2, RING1, HNRNPM, ANO4, RAB23, KMT2E, QKI, DMGDH, CCDC39, ANKRD42, SPICE1, MLLT3, TOGARAM1, ATG4C, APBB2, PTPN13, EZH2, ATP9A, KCNU1, CHD2, PPP2R3A, ZMYM5, GGNBP2, PLCL2, HEATR5A, RILPL1, CTSL, UTP18, SMYD2, EDC3, PCNX1, INVS, NARS1, TAF1A, EFCAB6, BMAL1, LRRC36, NPAT, ARIH1, LDLR, CHMP4B, FREM2, CYRIA, USP33, DGKH, PAPOLA, SNAP23, TRAF5, ZBTB10, LIFR, DCDC2C, MIB1, REDIC1, CARS1, PDCL2, RDX, RIBC1, DCT, RAPGEF1, USP12, PRPF39, NCOA4, GATAD2A, PTPN11, POLN, ANKDD1B, ADCY10, CCPG1, KRIT1, CAPRIN1, BIRC6, SLC25A3, LPGAT1, TPR, EIF4E, STX5, CFAP70, SMC3, APP, PREX2, MDM2, SCML2, CTR9, GOLGA4, GANC, LAPTM4B, CNOT11, CALD1, MBD2, VAV3, DTL, DHX8, RTF1, KDM5B, WAPL, HMBOX1, XPA, ADGB, ADAT1, CEP164, ASB1, TIAM2, PWWP3B, SH3GLB1, RBM33, PCSK9, SWAP70, DHX15, EIF4E3, ZFPM2, RRP15, PSPC1, KIF18A, SEC62, PHF20L1, JMJD1C, INTU, TRIM72, TAOK1, OSGIN2, NDFIP2, IRAG1, CORIN, ERCC3, PXK, DIS3L2, SIMC1, HMMR, CLPX, SHROOM2, NSRP1, IFT57, LDHC, SARNP, TRA2A, PLXNC1, GORASP2, CNOT8, PHC3, KANSL1L, SLC5A1, CACNB2, GFRA3, STK38, FUBP1, GRAMD1C, IST1, SRCAP, FAF2, ANP32B, EP400, WASF3, INO80, ATF7IP2, PPA2, VPS36, PARN, SAR1B, TGFBRAP1, CEP162, ARCN1, FGF12, FAM184A, CEP70, SEL1L2, MGA, TOMM34, USP4, R3HCC1L, TP53BP2, SCYL3, PDCD4, MATR3, UBR2, FANCI, RB1, TNPO1, ZAP70, MAP2K4, FKBP8, SPPL3, ARHGAP21, NEK10, RAPH1, WDR88, FTCD, SLCO5A1, LPAR3, ATRNL1, CCDC170, TTC3, BUD23, CAST, SYNE2, PCYT1A, HSF2BP, CNOT6L, ABCA4, IQCB1, TSNAXIP1, SULT1C3, SPTLC1, PCGF3, SESN1, NFYB, GRIP1, NRDC, SNRK, GULP1, HYCC1, LRGUK, OSBPL9, MYPN, MPHOSPH9, LPXN, MPHOSPH10, TRMT1L, AMOT, CYP7A1, ZNF268, TBC1D32, ALDH9A1, KCTD1, MT3, TTC23, PSME4, PDHX, CALU, SAE1, LIX1L, LATS1, NUFIP2, PTPN9, SQLE, CCAR1, PRKAA2, CATSPER2, CHN2, TUT7, ACAT1, SRP72, G3BP2, FLVCR1, SMC6, BMPR2, MND1, ERMP1, ZRANB1, PSMD14, CCDC50, HELZ, STXBP3, RABEP1, HLTF, RAB14, WNK3, NKTR, KAT7, SNAPC3, TRDN, HORMAD2, UBE2G1, IPO8, SETX, SSH2, DHRS1, C9orf85, CSGALNACT1, ADAM12, ZMYND8, FAF1, BRD4, STK31, OXNAD1, ITSN2, CCDC73, CDK13, DENND4C, RNF121, SENP7, TEX14, ERI3, NAP1L1, TCF4, RAD23B, PALM2AKAP2, PPP2R5C, LRRFIP2, CPED1, MCCC1, VAMP4, ASAP2, DNM2, DLG1, SMARCA5, AXDND1, LRCH1, ZMYM4, CEP63, B3GALNT2, PARP1, CAPSL, UBLCP1, ZNF609, EFHB, SDAD1, PPP2R1B, TAF4B, SP110, TUT4, TOX3, FERMT2, CFAP300, XRN1, NTNG1, GFPT1, CNOT1, CWF19L2, NEMF, SEC24A, DDX17, FAM177A1, ZNF568, KIF24, ANGPT1, DCP2, UBAC2, ROCK1, DIAPH2, DUSP10, C19orf47, GOLGB1, RHEB, STAG2, NUFIP1, CLIP1, NEXN, NAA35, TMTC3, PPP4R4, TSGA10, KIF5B, RFX4, ATG10, ABL1, DLG5, PTBP3, RAB3GAP1, RASA1, SETD7, DISC1, VEZT, CSDE1, BBS7, CNKSR2, AP1S2, AGL, CRY1, NAA15, ATAD2, SCAF4, FAM13B, BAZ2B, ASXL1, WDR35, ZC3H14, TRIM37, PHLPP1, KIF3A, MED13, TNNT2, IDH1, C1orf50, ALMS1, SYNE1, THNSL2, GTF2I, GPATCH2, DDX52, AATF, CTSS, SPATA17, ATP9B, ALB, ZNF292, RBMS3, GOLGA5, SLC30A7, TOP6BL, CBL, NELFCD, SS18, RPS6KC1, CFAP43, SNX9, NR1H3, RAP1A, TFRC, MICU3, FDFT1, PBX3, NCOA7, HNRNPH3, SNX13, TMOD1, SLC9C2, KIAA0753, KATNBL1, RUFY2, AP1AR, FRA10AC1, SMARCB1, SHPRH, RBM25, REPS2, ATF7IP, AFDN, HIBADH, PDZD2, GALNT1, LRRC9, SLC45A4, COP1, PRKAR1A, BBS4, KIF27, SUMF1, ASH1L, MDFIC, TMEM43, BMPR1B, MOXD1, VTA1, DNAI2, FYB1, UIMC1, SYNJ1, RNF111, CCDC30, SH3PXD2A, TNKS, CTNNA1, RALGPS1, ATRX, SCARB1, ACVR1, HK1, MSRA, PLD3, RTN3, FBXO11, RGS7, FAM169A, SPATA6, LRRIQ3, MBTD1, PPP6R3, ARK2N, THUMPD2, DDX39A, BICC1, CENPE, QRICH1, CUL5, EFR3A, RPRD1B, ADAMTS6, ESR1, AGGF1, RGS22, ACVR2A, VPS13A, SNRNP40, TLK2, KAT8, MORC3, SYNRG, FHOD3, CSPP1, COPRS, DCUN1D1, QSER1, FBXL4, ELL2, SAP130, CACNA2D1, EIF2AK3, CHD1, PAK2, CHD7, ARMC2, RIF1, SHOC2, PLPP1, GPALPP1, PKN2, MYO5C, DGKD, ANKRD12, LYRM7, USF3, TPM3, CLOCK, ARHGEF6, AGO3, KDM3B, ITCH, WDR7, SAV1, MPHOSPH8, NCKAP1, CALCOCO2, TRPC4AP, PSEN1, U2SURP, AKT3, EMC2, SENP2, RMDN1, SCUBE3, TET3, DENND5A, PAK1, TULP3, NAP1L4, IRAK3, TUFT1, PDE4A, CIBAR1, MCMBP, CNTLN, SLBP, TMEM161B, AKAP9, WDFY3, SF3B1, ZFY, SYCP1, KIF1B, NR2C1, EPS15L1, ANAPC15, COPA, TMEM120B, MCMDC2, CTNNAL1, NDUFV2, TEX9, METAP2, VCAN, DPYS, MICU1, WRN, CCDC158, TXLNG, HOMER1, USP24, TNS3, AEBP2, TRAK1, LNPEP, FAM135A, PALMD, RBM6, LCP1, MYEF2, NECTIN3, ADAM32, EDEM3, YME1L1, TRMT11, ANKS1A, INTS10, MTHFSD, LRP2BP, KIAA0232, GLYR1, FAM114A2, ZFHX3, NSD3, EXOC2, CDKAL1, ACSS3, PFKFB1, MTMR3, HSPA4L, ATF6, FBXO21, ROCK2, FKBP5, CCDC149, SLC38A10, ATM, GAB2, FMNL2, LAMB1, MLLT10, NDUFS1, DENND1B, CCDC122, NUP98, DNAJC16, TRPM2, TM9SF3, BMP2K, NSUN7, ERC1, FAM117B, KIAA1217, G2E3, PCMTD1, SPRED1, SETD2, EPB41L4A, NAA16, BBS2, CLGN, LDLRAD3, CPEB4, INPP4A, ANKHD1, PAFAH1B1, MEF2C, FAT3, BTC, TTC4, UPF2, CDC14A, UXS1, MAP7D3, JMY, CDH2, ATP6V1H, CCNYL1, USP10, CBX1, ZNF583, GAB1, GRB14, SEC24B, CAT, FN1, EHBP1, ALG14, AP2A1, DCDC2, DCUN1D4, MAGI3, WDR33, FOXK2, PPP2R5A, KLHL2, BICDL1, SMAP1, SMAD5, MTHFD2L, SLC38A9, AZI2, DDB1, SYDE2, CCDC66, AFF2, OBI1, DEK, SPECC1L, SMAD4, NEB, AIDA, TTBK2, ARAP2, CUL1, TRAFD1, DDI2, LMNTD1, TRUB1, ARPP21, WDR26, SFMBT1, SLC41A2, RYK, SMC4, ZEB1, NUCB1, PPIA, OPHN1, NF1, ANGEL2, TRPC1, EEA1, ZNHIT6, ADAD1, KLHL24, FBXW5, FYTTD1, APTX, SEC31A, EPS15, CREBBP, TMEM39A, RCHY1, TRPM7, NSD1, RPS6KA6, PREPL, BAZ1A, SCFD1, RANBP17, LTN1, SRPK1, ISM1, TASOR, ALCAM, EFNB2, NKAP, BHMT, AZIN1, ABCC5, BAIAP2, FCHSD2, NCOA5, HIPK3, UTY, PCMT1, HOOK1, STRBP, DNAJB6, ERBIN, MYO5A, SGSM3, NOC3L, STT3B, SLC25A46, HARS2, DNAJC14, PARP16, HPS5, MAP3K3, CCNY, SCAF11, VIRMA, THOC2, MICU2, SPIDR, GNL3, GSR, MYOT, PPIL6, NAA50, MTMR1, ATP2B1, ZKSCAN1, FOXN2, CEP83, WHAMM, WWC3, ACSF3, ZSWIM6, RAB10, CLEC16A, ERGIC1, TMEM65, CKAP2L, FBXO4, EDRF1, DDX46, RPAP2, RERE, HMGCLL1, MTOR, IQUB, TBC1D14, ANKRD28, SNX27, GPATCH11, ANK3, STARD7, KIFAP3, DDHD1, WDR75, PRP4K, ICA1L, ABLIM2, CELSR3, PPFIBP1, GPBP1, BCLAF3, HNRNPU, ATE1, SRFBP1, CAPN7, SNX30, LCA5, ZNF318, ZCWPW1, PPP1R13B, CFH, PHKB, MEMO1, PLAA, PSMC6, BAZ1B, NOL10, FNDC3A, LNX1, EGF, TAB3, PIK3C3, ARHGAP10, SLC41A1, AMPH, THAP9, POLI, SGPL1, CDK8, ANKRD17, PUM2, LEF1, VPS26A, SERINC2, IFT74, TPM1, GPHN, MSH3, APBA2, RIMS1, GLT8D2, PPIG, ATP6V0A2, HDAC2, ENAH, CCDC81, ARHGAP26, ST7, ECPAS, VPS45, ST7L, RARRES1, GAPVD1, PIWIL2, STX12, RHOT1, PRPF40A, WWP1, PTGES3, MKLN1, BAG1, RYR1, FANCD2, FCHO2, LRCH3, RBM39, LTO1, NPRL3, YTHDC2, C10orf67, PRKD3, SCP2, ARIH2, CAPS2, ARID4A, ARID4B, UBN2, TBC1D5, DYSF, ZBTB49, PINK1, FAN1, PDE4DIP, SLC38A1, HSPA9, ATRIP, RCBTB1, TANK, PRELID2, SH3RF1, RIMS2, GALNT11, DRG1, CCDC62, PECR, ARHGAP12, PATL1, GLG1, STAM2, TBCD, ANTXR2, CCT3, LMNB1, RPRD2, ETFA, FTSJ1, CEP135, SAFB, WDR48, DDX4, CFAP210, LMLN, LIN52, ARGLU1, KTN1, SPPL2A, PRKCQ, SEMA5A, PPHLN1, L3MBTL3, ME1, USP7, USP25, STT3A, HACE1, DZIP3, MYO18B, TBC1D22A, METTL9, TNFRSF19, EIF4ENIF1, RNF32, EXOG, C5, EMSY, ADAM17, TCERG1, WDR3, ILRUN, TBC1D19, LARP4B, MMS19, OSBPL3, KANSL1, KCNN2, MTERF3, ANKEF1, INTS4, STAMBP, REV1, PCSK5, TLK1, EZH1, TMEM116, HUNK, CENPF, USP8, MCUR1, MELK, PYGM, NFYC, ZNF451, FAH, PLEKHA7, LSM14A, FAM228A, OSBPL1A, ZNF207, RELN, PSIP1, CLK4, FBXO43, ENOPH1, TEX10, SWT1, RBL1, NCAPG, BIRC2, SHTN1, ESCO1, SRBD1, ELP1, RELCH, RETREG3, BARD1, TDRKH, YAP1, PLCL1, PRDM5, CYLD, BICRAL, A2ML1, ARHGEF10, KIF20B, ATP11C, EP300, INPP5F, ZNF713, CAB39L, WNK1, DYNC1LI1, PARL, PRKDC, BOLL, C1orf21, BDP1, TAX1BP1, IFT46, TOP1

Column: dsx022_suppl_table-s11.xls-D0v30_F0_1-gene
Caption: comparison with D0, whereas 26 circRNAs were up-regulated at D0 in comparison with D30 (**Supplementary Table S11**)  Click here for additional data file
Genes (34): SLC25A12, PREX2, FAM114A2, ESCO1, PRKAR1A, NUCKS1, NCOR1, PFKFB1, NOLC1, TOP2B, TCERG1, ABLIM2, TNNC2, MLH3, EXOC2, NDFIP2, ZMYM5, TLK2, FRMD3, ZFPM2, QKI, CREBBP, LARP4B, CAMK2D, HELB, SH3GLB1, MTHFSD, IGFBP5, ZEB1, SETD2, ATF7IP, PDCD4, PLCL2, TLK1

Column: dsx022_suppl_table-s3.xlsx-Sheet1-Unnamed_4
Caption: Click here for additional data file
Genes (640): SCLT1, MT1A, SH3BGRL2, GRK4, SNX3, MAP4K1, LARP4B, PAFAH1B2, WWTR1, ITGB1BP1, ZFHX3, SIMC1, ANKFY1, SMARCC2, FAM149A, POLDIP3, REDIC1, MYO18B, KIF24, AZI2, SNX13, BLOC1S5, AHCYL2, SUCO, SWT1, CPLANE1, DIS3L2, ZBTB49, RELN, ROCK2, GREB1L, PARP16, RPS6KC1, CCBE1, BAZ2B, TDRD9, MCCC1, XPA, CEP350, SMG6, INVS, KLHL3, ADAM17, PHF8, SRCAP, PYGL, CCDC122, MLLT3, SPICE1, OTULIN, SESTD1, AKAP6, AKT3, PUM3, TTC6, POLN, GPC3, USP53, SLX4IP, ANP32B, MTIF2, ANO4, KMT2E, FMC1-LUC7L2, SYNRG, PHACTR4, DNAJC18, ESR1, AEBP2, PAK2, FAM177A1, CUL1, MYO5C, IFT88, GLI3, ZC3H12C, ARMH3, KANSL1, ETS1, PPP2R3A, KTN1, PRPF40A, PDHX, SMARCE1, HELZ, ATP11C, USP4, MELK, TBC1D12, EVI5, DDX19A, NDUFAF7, PALS1, USP34, RPRD2, RIMS2, CFAP300, GLG1, SPATA17, ITGA9, RALY, CD36, SETD2, CLIP1, ADAM12, ZBTB8A, PLCL1, FAF2, TOX2, OSBPL10, DST, CDK11B, ABI3BP, OXCT1, SLC4A7, TEX9, LRP11, ANKH, RREB1, TXLNB, RBBP8, SLC8A3, MAPK9, ZFY, SMARCA2, ALMS1, TMC1, SESN1, MAD1L1, CHAF1A, HNF1B, BABAM2, RALBP1, KIF1B, ROCK1, FZR1, RSRC1, CDC14A, RTN3, EML4, TAOK1, GSAP, SCP2, PAK1, GRB10, APLP2, NRG1, ADAMTSL3, KIAA1217, DOCK11, CDK13, EPB41, PAIP1, MVP, PREX2, CREBBP, SPIRE1, RAB6A, LACTB2, FERMT2, RFTN1, JAK2, FLNC, R3HDM1, RUNX1T1, DOCK4, NHS, EXPH5, ATL3, HECTD4, CFAP20DC, BRD10, TIAM2, LRP5, FUT8, ARFGAP3, RPS6KA3, TMEM131, SFMBT1, PI4K2B, ATAD2B, EXOG, PPFIBP1, ASXL2, SHTN1, PRKCE, BBS9, BNC2, PLEKHH2, CCDC171, RELL1, PCGF3, ENOX1, SRP68, ANGEL2, GAS2, SEC61A2, BANP, ACTA1, ADAMTS9, VAV3, PRPF38B, THUMPD2, CDC42BPA, ACACB, ZFPM2, LDLRAD3, RNF38, NKTR, SAFB, SLC25A12, MTF2, CCDC66, RAB3GAP1, IRAK3, PIK3C2B, GFRA3, PLCB4, NCAPG, RC3H1, ACAP2, BAIAP2, TMEM116, AKR1C2, METAP2, ZCWPW1, AFG3L2, EIF4E3, PALB2, TGFBR1, SAV1, SLC9C2, DENND4A, ITGA1, SMARCC1, RICTOR, CNST, RMND5A, OTOGL, CEP152, FAM228A, FAM227B, GTF3C1, EEF2K, HUWE1, BOLL, MIB1, EIF3K, TRIM37, ADAMTS6, ANK3, SH2D4A, KIF16B, DENND6A, MYH7, CAMK2D, SLC5A1, KIF18A, KHDRBS3, RNF121, ABLIM1, CPSF3, FOCAD, PSD3, BLNK, SLC10A6, NDRG3, ERC1, EFL1, WSCD2, ADAM32, ARID1B, PPP4R1, TNPO1, HHLA2, TBC1D14, KIAA1549, ABL2, TESK2, PRELID2, TBC1D5, NUP155, TCF4, MAN1A1, TENT4A, CTNNA1, EFCAB13, TRIO, CCDC73, CNOT1, LIFR, SEL1L2, ARAP2, NUP210L, SIK3, VWA8, ACAT1, TTC19, EXOC2, FAP, ARIH1, ZNF518A, L2HGDH, TXLNG, RANBP17, DOCK10, ARHGEF18, SHROOM2, SNRK, DENND1B, CCNYL1, ZFAND3, NFATC3, RDM1, NRDC, HOMER1, WDR88, BCAR3, TASOR, WDR3, CLPX, CCDC91, ZFYVE16, SOS2, FAN1, NLRC3, GPR137B, RANBP9, MTMR12, SPAST, ILRUN, SNX27, BFAR, PBX3, MDM4, CD96, KIAA0232, STRBP, XPO6, DYNC1I1, BIRC6, KALRN, DLG5, CATSPER2, ADAMTS7, TBC1D19, CLEC16A, USP10, NADK2, ANKRD12, VMP1, MTOR, SYNE2, TMOD1, PDIA5, QRICH1, MSH3, NEK10, TNS3, EIF4A3, KLF7, NCOA1, ARSB, SCAP, IGSF11, SCML2, FGF12, ASH1L, WDR19, AFAP1, SCAPER, SLC30A7, RAP1A, IBTK, EP300, DDX19B, ZNF534, HIPK3, NFIX, ITPR2, NR2C2, BRD3, PLAGL2, RIBC1, FOXP1, FAM193A, RAPH1, PPP6R3, HTR3B, PHF20, CALD1, SLC12A4, KIF13A, SENP7, DNAH10, UTRN, DEK, DENND4C, SRPK2, PARD3B, DYNC2H1, DNMBP, BMPR2, SCARB1, PHF21A, SRP54, DRC11, TRPM7, FAM228B, HNF1A, SLC45A4, ACER2, PARD3, MCTP1, MTPAP, EZH2, SKAP2, ASPH, TUT7, BBS2, PIAS1, PARP12, PSPH, KDM5B, ZMAT3, ARMC8, PCSK9, TTC23, CNTLN, INO80D, NID1, ITSN2, ZCCHC14, SANBR, RAB11A, ARID4B, INO80, RERE, NSD2, DYSF, ETV3L, PPFIA2, WASF2, KIFAP3, CUL5, DEUP1, VPS41, ABTB3, SRPK1, HMBOX1, SLIT3, MYO9B, NAT9, RSF1, ARID2, RASGEF1B, PSME4, QSER1, MSRA, EPC1, LUC7L2, AKAP9, MYO1E, EPG5, FBXL5, MPDZ, SMAP2, RASAL2, FIG4, PARL, AP1G1, MYLK, NDC80, TMTC2, KDM4C, POFUT1, ABCC4, DPH6, UIMC1, BLTP3A, TULP3, GATAD2A, SEMA5A, RAPGEF1, IFT74, FKBP5, TRIM33, ASPA, APBB2, MAP3K21, ERI2, GDI2, STK38, ATRNL1, UBR2, ZNF212, TBC1D22A, UBAP2, AFF3, CACUL1, RABEP1, MTARC2, CLNS1A, COPA, GK5, LYST, GRIP1, CDYL, HECTD1, TET3, ADCY9, VCL, INTS4, KMT2A, SH3PXD2A, SHPRH, ARHGAP21, AXL, MAGI3, ZCCHC4, CYP2C18, NBAS, PITPNA, UEVLD, CCDC149, GOLGA4, PHKB, SPPL2A, GLS2, HYCC1, PRRC2C, ERBIN, NPAT, UGGT2, TMC7, HOOK1, DCAF6, UBP1, NAALADL2, TLK2, HPS5, UBN2, NAV2, DNAI2, DENND2B, PDE10A, FRYL, COP1, TMEM65, CAST, DNAJB1, CDYL2, TRMT1L, NUCB1, VPS53, AP1S2, ALCAM, STT3B, STAG3, NBPF4, ADAMTS2, NUP153, NSD3, LRRFIP2, AMFR, NFX1, PRKCA, PLCE1, B4GALT4, HIBADH, LATS1, TRDMT1, ANKRD44, SFMBT2, CCDC62, MGA, PAN3, EPB41L4A, SUMF1, RGS7, GLDN, ZNF215, SOX6, ABCA4, LNX1, ZDHHC20, PHLPP2, ZNF609, RAF1, VPS13B, DISC1, FAM184A, SOAT1, OXR1, ATR, IFT38, CCT6A, FIP1L1, CEP128, PLCL2, CORO2B, CCDC18, ERI3, TANK, TPR, B3GALNT2, SYNJ1, PDZD2, PIWIL2, MTMR3, ULK4, HECW2, TPST1, CDC123, EED, RNF111, TRAFD1, STK33, ECHDC1, ANKRD28, REPS2, TDRD3, CCNY, VRK1, FYTTD1, LMBR1, NCOR1, TNPO3, PLAAT5, XPO1, PPA2, EXOC6B, ZC3H13, PICALM, CDKAL1, NUP98, ARHGEF7, OXNAD1, SEPSECS, MSI2

Column: dsx022_suppl_table-s3.xlsx-Sheet1-Unnamed_9
Caption: Click here for additional data file
Genes (560): AMFR, EPG5, ITPR2, SLC4A7, USP53, IRAK3, ATP11C, CAMK2D, NPAT, HPS5, PARD3, STK33, DNAJC18, FUT8, MSI2, PSME4, SAV1, CCNYL1, PAK1, CEP152, WDR88, ZNF212, EXOG, AZI2, CORO2B, ADAMTS2, NUCB1, KIF16B, ATL3, HECTD1, BMPR2, TIAM2, STAG3, SPAST, TMEM116, SPATA17, TUT7, FAM177A1, INO80, HTR3B, TRMT1L, SIMC1, IGSF11, CCDC62, RGS7, DENND4A, RICTOR, CTNNA1, GRB10, MSRA, RAB11A, RUNX1T1, ITGA1, EPB41L4A, ATRNL1, RAB3GAP1, AXL, CCDC66, NCOR1, DYNC2H1, SRPK1, TET3, LRRFIP2, PDZD2, RELN, TMEM65, EZH2, FAN1, LYST, CACUL1, PIWIL2, BOLL, PPA2, HUWE1, PLEKHH2, HECTD4, STT3B, ANGEL2, CDK13, LMBR1, SEL1L2, NAALADL2, UBAP2, PCSK9, RAPH1, WASF2, PPP4R1, PHF8, TPR, TBC1D12, BLTP3A, SKAP2, IFT88, TESK2, ABCA4, INO80D, FAM228B, MPDZ, PRRC2C, FAM193A, PITPNA, OXR1, L2HGDH, OTULIN, ADAM12, ABTB3, PPFIBP1, ARSB, GLI3, GOLGA4, ZFYVE16, NAV2, NSD2, MDM4, TPST1, ASXL2, PAK2, VWA8, ZC3H12C, DYSF, PRKCE, MAD1L1, GK5, SCAPER, KIAA0232, HECW2, SPPL2A, PALS1, XPO1, ARID2, FOCAD, RANBP9, EFCAB13, DISC1, AKAP9, DENND4C, PREX2, RTN3, TMEM131, SFMBT2, ACACB, ACAT1, RIBC1, SLIT3, BBS2, ZFHX3, WDR19, PAN3, KIAA1549, FERMT2, WWTR1, MCCC1, MIB1, PLCE1, AKAP6, B3GALNT2, KDM5B, BANP, SNX13, FGF12, RC3H1, PICALM, TMOD1, RNF38, SLC30A7, SCAP, MTOR, PBX3, TGFBR1, NUP153, TDRD3, EPB41, ARMC8, ALMS1, RNF121, RABEP1, CLNS1A, KHDRBS3, GPC3, UBN2, SAFB, SH3PXD2A, MAN1A1, XPO6, SMARCC1, NFATC3, CLEC16A, ARHGAP21, TRPM7, AKT3, KIAA1217, RPS6KC1, PHF21A, NSD3, DST, CHAF1A, MTMR12, NCAPG, CCDC171, ARID1B, HOMER1, DENND6A, NDC80, BRD10, DENND1B, ARFGAP3, BBS9, TRAFD1, ZCWPW1, CEP350, RANBP17, SRCAP, ZCCHC14, TRIM33, NEK10, CPLANE1, CCDC149, VCL, GLG1, MYO9B, TBC1D19, CLPX, PHKB, CCDC91, SPICE1, PYGL, ABLIM1, BAZ2B, MYO18B, TXLNG, SYNJ1, BABAM2, KTN1, DRC11, VPS53, TASOR, DOCK4, SOX6, PCGF3, EED, OSBPL10, NR2C2, ANO4, ARAP2, BNC2, PHACTR4, ZMAT3, ANKH, PIAS1, SEMA5A, PRELID2, CLIP1, SOAT1, TLK2, SESN1, SHPRH, ZC3H13, RPRD2, NLRC3, PHLPP2, PRKCA, PUM3, OXCT1, TMTC2, SLC10A6, FAP, TRDMT1, ULK4, ANKRD28, EEF2K, ADAMTS7, ARHGEF7, TTC6, DLG5, PIK3C2B, PARD3B, MTMR3, AEBP2, PLCL2, TBC1D5, KIFAP3, APBB2, CREBBP, DNAJB1, TENT4A, KIF13A, SFMBT1, KIF24, CNST, NRG1, FAM227B, EML4, CNTLN, CDYL, MCTP1, GLDN, INTS4, TTC23, BAIAP2, RAB6A, MYLK, ZNF609, SOS2, QRICH1, FAM149A, MAPK9, SH2D4A, ERC1, MELK, CD36, SLC5A1, LIFR, ADAM17, SLC25A12, SRP68, PAIP1, PRPF40A, VAV3, MTPAP, ILRUN, GRK4, INVS, PARP12, KIF1B, PALB2, TCF4, FZR1, CCDC73, TANK, PPFIA2, ROCK2, ANKRD12, TBC1D14, NUP155, LDLRAD3, ARIH1, CDC123, SMG6, BRD3, TBC1D22A, SWT1, ERI3, PDHX, ESR1, RELL1, UTRN, UEVLD, FLNC, DCAF6, DNAH10, HNF1A, SCP2, RMND5A, LATS1, CATSPER2, B4GALT4, CCNY, ZNF215, NBPF4, ABCC4, SH3BGRL2, EIF3K, SCARB1, ARID4B, DEK, MTIF2, POFUT1, PLAAT5, AP1S2, VMP1, MTF2, TDRD9, SEC61A2, DENND2B, ACAP2, ZBTB49, KALRN, SIK3, RSRC1, POLDIP3, IBTK, FIG4, ROCK1, KMT2E, FRYL, ASH1L, RNF111, PLCB4, NUP98, PPP2R3A, AFF3, RIMS2, PHF20, DNMBP, COPA, HMBOX1, POLN, SUMF1, CFAP300, VPS41, ZFPM2, MAGI3, FBXL5, TRIM37, VRK1, AHCYL2, CDC42BPA, QSER1, REDIC1, CALD1, EXPH5, SNRK, CUL1, DIS3L2, TNPO3, SETD2, TNPO1, NDRG3, RSF1, PPP6R3, PDE10A, HIPK3, MAP3K21, SYNE2, LARP4B, KLHL3, ITGA9, MT1A, USP4, NFX1, RPS6KA3, NID1, SUCO, ALCAM, VPS13B, PARP16, RERE, SCML2, ENOX1, STK38, PLAGL2, CCDC18, WSCD2, TOX2, EXOC6B, ABL2, UBR2, ZFAND3, DEUP1, HOOK1, GLS2, ANKRD44, GRIP1, STRBP, SMAP2, ADAMTSL3, TRIO, GSAP, RALBP1, KIF18A, SRP54, IFT38, GREB1L, PARL, ETV3L, KMT2A, COP1, UGGT2, SESTD1, FKBP5, CUL5, R3HDM1, RAPGEF1, HNF1B, ABI3BP, ITSN2, EVI5, EIF4A3, BFAR, HYCC1, UIMC1, USP10, DOCK10, TMC1, MSH3, SLC8A3, MAP4K1, HELZ, AFG3L2, DNAI2, CDYL2, RAF1, IFT74, ANK3, THUMPD2, SLX4IP, GAS2, ARMH3, NHS, CDKAL1, FOXP1, PSD3, CCBE1, EPC1, PLCL1, KANSL1, SNX27, TAOK1, SPIRE1, DOCK11, ANP32B, GFRA3, MTARC2, SYNRG, GPR137B, EXOC2, USP34, KLF7, CNOT1, SNX3, TMC7, XPA, LRP5, MGA, SCLT1, ACER2, DYNC1I1, ETS1, MYH7, SMARCA2, RALY, ZNF534, TULP3, ERBIN, NBAS, SHROOM2, ADAMTS6, TTC19, NCOA1, OTOGL, PSPH, AP1G1, ZCCHC4, PAFAH1B2, FAF2, NFIX, MLLT3, SENP7, AFAP1, GATAD2A, BCAR3, ASPH, REPS2, HIBADH, TNS3, SRPK2, APLP2, MVP, EFL1, BIRC6
